Paper: PMC7590615
Source: Rummagene, which extracts columns of genes from supplementary tables. Genes are given as human symbols even where the study used another organism, and not in the table's order.

Column: 12885_2020_Article_7535.nxml--Gene
Caption: Multivariate Cox regression analysis of the training cohort indicated that CDKN**2**  The results of univariate and multivariate Cox regression analysisHR(95%CI)ERBB2CDKN2ABAK1GRID1NRG3PTK6DLC1P4HBBIRC5
Genes (9): BAK1, BIRC5, CDKN2A, DLC1, ERBB2, GRID1, NRG3, P4HB, PTK6

Column: 12885_2020_7535_MOESM1_ESM.xlsx-diff-gene
Caption: R. We obtained 37 differentially expressed ARGs, according to the criteria of |log2FC| > **1**  Additional file 1. Table S1. List of differentially expressed ARGs between EC tissue and normal endometrial tissue in the TCGA dataset
Genes (37): APOL1, ATG4D, BAK1, BCL2, BIRC5, BNIP3, CALCOCO2, CCL2, CDKN1B, CDKN2A, CTSB, DLC1, EIF4EBP1, ERBB2, ERO1A, FOS, FOXO1, GABARAPL1, GAPDH, GRID1, HSPB8, IFNG, IKBKE, ITPR1, MYC, NRG2, NRG3, P4HB, PARP1, PRKCD, PRKN, PTK6, RAB33B, SERPINA1, ST13, TP63, TUSC1
